Source: Rummagene, which extracts columns of genes from supplementary tables. Genes are given as human symbols even where the study used another organism, and not in the table's order.

Genes (145): A4GALT, ABI3BP, ADH7, ANXA1, BAALC, BOC, CAMK1D, CAPNS2, CDCP1, CFH, CH25H, CHST9, CLMB, CNTN1, CNTN4, COL14A1, COL17A1, COL1A2, COL5A1, COL7A1, CXCL14, CYP2S1, CYP2W1, DKK3, DLK1, DLK2, DPYSL3, DST, EHF, ELN, EMP1, EMP3, EPAS1, EVA1C, EYA1, EYA2, F3, FAM107A, FBLN2, FBN1, FHL1, FHL2, FRZB, FXYD5, GAS6, GPC3, GYPC, HCAR2, HCAR3, HS3ST1, HSPA2, IFI16, IGFBP4, IL1RAP, IRAG2, ISL1, ITGB4, JAG2, JAM3, KISS1, KLK10, KRT13, KRT14, KRT15, KRT5, LDLRAP1, LGALS1, LGALS7B, LGR4, LHFPL6, LPAR6, LSP1, LTB4R2, LYPD6, LYPD6B, MAFB, MAOA, MEIS1, MT1E, MYC, NBL1, NCS1, NPDC1, NPPC, NRG1, NRXN3, NTF3, NUAK1, NUPR1, OPTN, OTX1, PAX9, PCDH7, PFKP, PITX1, PKP1, PLXDC2, PNCK, PROM1, PRRG4, PTGES, RARB, RARRES2, RASSF6, REEP2, RGS10, RGS14, RHBDL1, RMDN2, S100A2, SCGB3A1, SCNN1B, SCNN1G, SEMA3A, SERPINE2, SERTAD4, SFN, SIX1, SLC20A2, SLC5A7, SLIT3, SLITRK6, SLPI, SNAI2, SOSTDC1, SOX15, SPARCL1, SPDEF, SPINK5, SULF2, SULT1E1, SYTL1, TENM4, TFAP2A, TFPI2, THSD4, TIMP1, TMEM150C, TNFAIP8, TP63, TP73, TRIM29, VCAN, ZNF385A, ZNF385D
Column: EMS211310-supplement-Table_S1.xlsx-C1-Mid_basal

Genes (189): A1BG, A4GALT, ABI3BP, ACKR3, ADAM28, ADGRF1, ADH7, ALOX15, ANXA1, BAALC, BHLHE40, BOC, CAMK1D, CAPNS2, CD40, CD82, CDCP1, CDKN1A, CFH, CH25H, CHST9, CLDN1, CLDN10, CLMB, COL14A1, COL17A1, COL1A2, COL6A2, COL7A1, COXFA4L2, CSTA, CX3CL1, CXCL1, CXCL6, CYP2S1, CYP2W1, CYP4X1, DAPL1, DCN, DGKH, DKK3, DLK1, DLK2, DMRT2, DST, EDARADD, EDN1, EHD2, EHF, ELN, EMP1, EMP3, EPAS1, EVA1C, EYA1, EYA2, F3, FAM107A, FAT2, FBXO32, FHL1, FHL2, FMO1, FOSL1, FRZB, FXYD5, GADD45G, GCLC, GJB2, GLIS3, GNG11, GNG12, GPC3, GPNMB, GRAMD2B, HCAR2, HCAR3, HLA-B, HS3ST1, HSPA2, IFI16, IFITM1, IGFBP3, IGFBP4, IL1RAP, IL33, IRAG2, ISL1, ITGB4, KISS1, KLF2, KLK10, KLK11, KRT13, KRT14, KRT15, KRT5, LARP6, LGALS1, LGALS7, LGALS7B, LGR6, LMO2, LPAR6, LRP4, LSP1, LTB4R2, LYPD6B, MAFB, MARVELD1, MEIS1, MFAP4, MMP10, MUC20, MUC4, MYC, NBL1, NLRP1, NMRK1, NPPC, NR4A2, NRG1, NRXN3, NTF3, NUPR1, NXPH4, OPTN, OTX1, PAPSS2, PAX9, PCP4L1, PFKP, PITX1, PKP1, PLAT, PNCK, PRNP, PROM1, PRRG4, PSPH, PTGES, RAPGEF5, RARRES2, RASSF6, RETREG1, S100A2, SCNN1B, SCNN1G, SEMA3A, SERPINB5, SERTAD4, SFN, SGK1, SH3BP1, SIX1, SLC15A2, SLC20A2, SLC2A9, SLITRK6, SLPI, SNCA, SOSTDC1, SOX15, SPARCL1, SPINK5, ST6GALNAC2, STEAP1, STING1, STXBP6, SULF2, SYNPO2, TFAP2A, TFPI2, TGFB1, TGFBI, TIMP1, TMPRSS4, TNFAIP8, TNFSF10, TNNT3, TP63, TP73, TPM2, TRIM29, TSHZ2, VCAN, WNT10A, WNT4, WNT6
Column: EMS211310-supplement-Table_S1.xlsx-C1-Proximal_basal

Genes (106): ACKR3, ADAM28, ADRA2A, AGR3, ANKRD35, ANXA1, ARFGEF3, ATP2A3, ATP2C2, B3GALT5, BCL6, BRINP2, CA10, CAMK1D, CAPN8, CAPS, CCNO, CEACAM6, CFH, CH25H, CHST9, COXFA4L2, CP, CRYM, CTSW, CX3CL1, CXCL1, CXCL2, CXCL3, CXCL8, CYTL1, DPYSL3, EFHD1, EHF, ELAPOR1, FAM3D, FCGBP, FNBP1, GALNT12, GK, GRHL1, GSTA1, HCAR2, HPGD, HS3ST1, IRAG2, ISL1, ITIH2, JAKMIP2, KDR, KLK10, KLK11, KRT4, LCN2, LIPH, LUZP2, LYPD6B, MET, MLPH, MT3, MUC15, MUC16, MUC20, MUC5B, NEGR1, NT5E, NTM, NXPH4, PLAAT4, PLAT, PLEKHS1, PLPP2, RHOV, RNF150, RUNX1, S100A9, S100P, SCGB1A1, SCGB3A1, SCGN, SCNN1A, SERPINA1, SFTPA2, SIX1, SLC15A2, SLITRK6, SLPI, SOD3, SPDEF, SPINK5, ST6GALNAC1, ST8SIA4, STEAP4, SULT2B1, TFPI, TIAM1, TIMP1, TMEM150C, TMEM45A, TNFSF10, TOX3, TSPAN1, VTCN1, WIPI1, WNK2, ZNF385B
Column: EMS211310-supplement-Table_S1.xlsx-C1-Proximal_secretory_1

Genes (298): ABCG1, ABO, ACKR3, ACSL4, ADAM28, ADGRF1, ADORA2B, ADRA2A, AGR3, ALDH3B1, ALOX15, ALPL, AMN, ANG, ANKRD35, ANXA1, AQP5, ARAP2, ARFGEF3, ARHGAP23, ARHGAP27, ARHGAP32, ARHGDIB, ARHGEF38, ARSJ, ATP12A, ATP13A4, ATP2A3, ATP2C2, B3GALT5, B4GALT5, BCL6, BHLHE40, BICDL2, BIK, BMPR1B, BPIFB1, C3, CA10, CAMK1D, CAPN8, CAPNS2, CAPS, CCDC80, CCNO, CD82, CDC42BPG, CDKN1A, CEACAM6, CFH, CFLAR, CH25H, CHRM3, CHST9, CNGA1, CNTN1, CNTN3, COL6A2, COMTD1, COXFA4L2, CP, CPAMD8, CRACR2A, CREB3L1, CRYM, CSTA, CTSW, CX3CL1, CXCL1, CXCL2, CXCL3, CXCL8, CYBRD1, CYP2F1, CYP2J2, CYTL1, DAPP1, DDI2, DEFB1, DEGS2, DGKH, DLK1, DNAH5, DNAJA4, DOCK5, DOCK9, DPYSL3, DTX2, DUSP4, EBF4, EEIG2, EFHD1, EGR3, EHF, ELAPOR1, EMP1, ENTPD5, EPAS1, EPS8L1, ERN2, FAM181A, FAM3D, FCGBP, FKBP11, FNBP1, FXYD5, FYB2, GABRP, GALNT12, GBP3, GGT6, GK, GLIPR2, GLIS3, GRAMD2B, GRHL1, GRHL3, GSTA1, HCAR2, HEY1, HLA-B, HPGD, HS3ST1, IFITM1, IKBKE, IL1R1, IQGAP2, IRAG2, ISG20, ISL1, ITGB4, JAKMIP2, KCNK6, KDR, KIAA1671, KLK10, KLK11, KLK13, KRT13, KRT15, KRT4, KRT5, KRT7, LCN2, LGALS9, LHFPL6, LIPH, LMO3, LMTK3, LNX1, LRG1, LRIG1, LSP1, LUZP2, LYPD3, LYPD6B, MAB21L4, MAFB, MAP1B, MB, MCC, MCTP2, MEIS1, MET, MFSD6, MLPH, MPZL3, MT1E, MT3, MUC15, MUC16, MUC20, MUC4, MUC5B, MYB, MYC, NEBL, NECTIN4, NIBAN1, NPDC1, NPNT, NR4A2, NRXN3, NTM, NTN1, NUPR1, NXPH4, OPTN, PAG1, PAPSS2, PAQR4, PAX1, PAX9, PER2, PGCKA1, PHLDB3, PLAAT3, PLAAT4, PLAT, PLEKHS1, PLLP, PLPP2, PLXND1, POF1B, PPM1L, PROM1, PRRG4, PSCA, PTGFR, RAB27B, RASL11A, RGS10, RHOV, RIMS1, RND3, RNF150, RUNX1, S100A2, S100A9, S100P, SAMHD1, SCGB1A1, SCGB3A1, SCNN1A, SEMA3A, SEMA3D, SERPINA1, SFN, SFTPA2, SH2D3A, SIX1, SLC15A2, SLC16A11, SLC1A5, SLC22A23, SLC30A1, SLC44A4, SLCO4C1, SLITRK6, SLPI, SMIM22, SMIM31, SOD3, SOSTDC1, SOX21, SPDEF, SPINK1, SPINK5, SPTBN2, SRGAP1, ST6GALNAC1, STEAP1, STEAP4, STING1, STXBP6, SULT2B1, SYBU, SYTL2, TF, TFAP2A, TFPI, TGM2, TIAM1, TIMP1, TLL1, TLR5, TM4SF1, TMC5, TMEM144, TMEM150C, TMEM176A, TMEM176B, TMEM40, TMPRSS4, TNFAIP8, TNFRSF14, TNFSF10, TNNT3, TOX3, TPCN1, TRERF1, TRIM22, TRPM4, TSPAN1, TSPAN5, TSPAN8, UPK1B, UPK2, VCAN, VIPR1, VSIR, VTCN1, WDR49, WIPI1, WNK2, WNT5A, ZBTB7C, ZNF750
Column: EMS211310-supplement-Table_S1.xlsx-C1-Proximal_secretory_2

Genes (219): A4GALT, ABO, ADGRF1, AGR3, ALDH1A3, ALPL, AMOT, ANKRD18A, ANKRD35, ANKS6, ANXA1, ARAP2, ARHGAP32, ASS1, ATP12A, ATP13A4, B3GNT3, BBOF1, BHLHE40, BICDL2, BIK, BORCS8, BSPRY, BST1, C15orf62, C3, CAMK1D, CAPNS2, CAPS, CASZ1, CCDC122, CCL20, CCNO, CD82, CDKN1A, CDR2L, CEACAM6, CFAP263, CFH, CFLAR, CH25H, CHST9, CKMT1B, CLDN1, CLDN10, CLUH, COG8, COXFA4L2, COXFA4L3, CPAMD8, CSTA, CXCL1, CXCL6, CYP2F1, CYP2J2, DGKA, DNAJA4, DUS1L, EDN1, EHD2, EHF, EPAS1, EPB41L4B, ERMP1, ETV3, EYA2, FAM3D, FBLN2, FBN1, FUOM, FUT2, FUT3, FXYD5, GABRP, GLIPR2, GLIS3, GNA15, GRAMD2B, GRHL1, GRHL3, GTPBP2, HCAR2, HCAR3, HEY2, HLA-B, HS3ST1, HTATIP2, IFI6, IFITM1, IGFBP3, IGFBP4, IL32, ISG20, ITGB4, ITGB8, KCNK6, KDM7A, KIAA1671, KIF26B, KLHL5, KLK11, KRT15, KRT4, KRT5, KRT6B, KRT7, KSR1, LCN2, LGALS9, LGR4, LIPH, LMTK3, LPAR6, LRRC4, LSP1, LYN, LYPD6B, MAFB, MAP3K6, MCM8, MESP1, MPZL3, MSLN, MUC15, MUC16, MUC20, MUC4, MX1, MYB, N4BP3, NEBL, NECTIN1, NPDC1, NUDT8, NUPR1, NXPH4, OPTN, OSCP1, PAQR4, PAX9, PDE8A, PFKP, PGM2L1, PHLDB3, PITPNM1, PKP1, PLAAT3, PLAAT4, PLAC8, PLEKHG5, PLEKHM1, PRADC1, PRKCH, PROM1, PRR15, PRRG4, PSMB10, RAI1, RGS10, RHOV, RND3, S100A2, S100A9, S100P, SAMHD1, SCGB1A1, SCGB3A1, SEMA3F, SERPINB2, SEZ6L2, SFN, SGPP2, SIX1, SLC15A2, SLC1A5, SLC31A1, SLC39A11, SLC44A4, SLCO3A1, SLCO4C1, SLFN5, SLPI, SMIM31, SMIM5, SNTB1, SOD3, SPINK5, SPIRE2, SREBF1, ST6GALNAC1, STEAP4, STXBP6, SULT2B1, SYTL2, TBC1D30, TFAP2A, TLR5, TM4SF1, TMEM184A, TMEM40, TNFAIP2, TNFAIP8, TNFRSF14, TNFSF10, TNNT3, TONSL, TRIM29, TRMT2B, TSHZ2, TSPAN1, TSPAN5, UBD, UPK1B, VAMP5, VCAN, VSIR, VTCN1, WIPI1, XKRX
Column: EMS211310-supplement-Table_S1.xlsx-C1-Proximal_secretory_3

Genes (132): ABCA7, ADRA2A, AGR3, ANXA1, ARFGEF3, ARHGEF38, ARSJ, ASAP1, ATP2A3, BCL6, BHLHE40, BMPR1B, BRINP2, CAMK1D, CAPNS2, CAPS, CCL2, CCNO, CDH2, CDKN1A, CEACAM6, CFH, CHST9, CNTN1, COL16A1, COL6A2, COMTD1, COXFA4L2, CP, CRIM1, CRYM, CXCL1, CXCL2, CXCL8, CYBRD1, CYTL1, DGKH, DPYSL3, DUSP10, DUSP4, EHF, ELAPOR1, EMP1, EPB41L4A, FMO2, FNBP1, FOXO1, GK, GLIPR2, GLIS3, GRHL1, HCAR2, HPGD, HS3ST1, IFITM1, ISG20, ISL1, ITGA1, ITGB4, ITIH2, JAKMIP2, KCNE5, KDR, KLK10, KLK11, KRT15, LHFPL6, LIPH, LMO3, LMTK3, LNX1, LYPD6B, MAFB, MAGI2, MEIS1, MLPH, MUC15, MUC20, MUC5B, MYC, NEBL, NIBAN1, NPNT, NR4A2, NTN1, NXPH4, OSR1, PAG1, PAPSS2, PAQR4, PAX9, PCDH7, PFKP, PLAT, PLPP2, PROM1, PRSS12, PWWP3B, RHOV, RND3, RUNX1, S100A2, S100P, SAMHD1, SCGB3A1, SCUBE3, SERPINA1, SIX1, SLC44A4, SLITRK6, SLPI, SOD3, SPDEF, SPINK1, SPINK5, ST6GALNAC1, STEAP4, STING1, SULT2B1, TIMP1, TLL1, TLR5, TMEM150C, TMEM40, TMPRSS4, TNFSF10, TRIM14, TSPAN1, VCAN, WDR49, WIPI1, ZNF385B
Column: EMS211310-supplement-Table_S1.xlsx-C1-Proximal_secretory_progenitors

Genes (297): A4GALT, ABCA5, ADAM28, ADCY1, ADCY2, ADGRG1, AKT3, AMIGO2, ANK2, ANKH, AP3B2, APLP1, ARFGEF3, ASB13, ASCL1, ASCL2, ASNS, ATL1, ATP2A3, BAALC, BAIAP3, BCL2, BIK, BMERB1, BTBD17, CA8, CACNA1A, CACNA1H, CACNA2D1, CACNB2, CADM2, CADPS, CALCA, CAMK1D, CAMK2B, CASZ1, CBFA2T3, CCDC181, CCDC28B, CDH2, CDKN2D, CELF3, CEP126, CFAP65, CFC1, CFC1B, CHGA, CHGB, CHN2, CHRD, CLDN5, CLIP3, CNIH2, COL22A1, COMTD1, COXFA4L2, CPEB3, CPLX2, CRMP1, CXXC4, DACH1, DACH2, DCX, DDC, DENND4A, DGKZ, DLL3, DLL4, DMPK, DNAJC12, DNER, DOP1B, DPP10, DPYSL3, DST, DUSP10, DUSP26, EFHD2, EGLN3, ELAPOR1, ELAVL4, ELOVL7, EPB41L4A, ERC2, ESPL1, ESPN, FAM13C, FBXW7, FGF14, FNBP1, FREM1, FSTL5, GAB2, GABRB3, GALNT13, GCH1, GCNT1, GDAP1, GFRA3, GNB5, GNG4, GPC6, GPM6A, GRIA2, GRP, HEPACAM2, HES6, HOXB5, INA, INHBB, INPP1, INSM1, IQSEC1, IZUMO4, JAKMIP2, JAM3, KCNA4, KCND3, KCNH2, KCNH3, KCNH6, KCNIP3, KCNJ6, KCNMA1, KCNT2, KIF19, KIF1A, KLK11, KLK12, KRT7, LFNG, LHFPL6, LMBRD2, LRATD1, MAOB, MAP1B, MAP2, MAP6, MAPK8IP1, MAPRE3, MARK1, MCF2L, MFSD6, MGAT4C, MISP3, MS4A8, MTMR7, NAAA, NAALADL1, NAV1, NBEA, NCALD, NCAM1, NDRG4, NEBL, NEGR1, NEURL1, NEURL1B, NEUROD1, NLRP1, NOL4, NPDC1, NPTX1, NR0B2, NRCAM, NRG1, NRXN1, NXPH4, OPTN, OTULINL, PCDH17, PCLO, PCSK2, PDGFD, PDZRN3, PGAM2, PHGR1, PKIB, PLCB4, PLCL1, PLPPR2, PNPLA7, PPP1R1A, PPP2R5B, PROX1, PRUNE2, PSD, PTPRN, PTPRN2, QPCT, RAB26, RAB30, RAB3B, RAB6B, RALYL, RAP1GAP2, RAPGEF4, RASA4, RASA4B, RASD1, RASSF6, RCOR2, RETREG1, REXO1, RGS11, RGS17, RGS4, RGS7, RHBDL1, RIC3, RIMBP2, RIMKLA, RIMS2, RINL, ROBO1, RPRM, RTN1, RUNDC3A, RUNX1T1, SCG2, SCG3, SCG5, SCGN, SCN3A, SCNN1A, SERP2, SEZ6L2, SH3BP4, SIX1, SLC16A11, SLC18A1, SLC29A4, SLC35D3, SLC36A4, SLC6A8, SLCO3A1, SLIT1, SLITRK6, SMIM22, SMIM32, SMOC1, SMOC2, SMPD3, SNAP25, SOBP, SOX21, SPECC1, SPTBN2, SRGAP1, SRRM4, SST, ST18, ST8SIA3, STMN2, STMN3, STX1A, SYP, SYT1, SYT11, SYT13, SYT4, SYT5, SYT7, TACC2, TAGLN3, TAMALIN, TBC1D24, TBX1, TCEAL2, TCEAL5, TCERG1L, THSD4, TIGAR, TIMP1, TMEM176A, TMEM176B, TMEM178A, TMEM181, TMEM184A, TMEM51, TMOD2, TMPRSS3, TNFRSF21, TOX, TOX3, TPBG, TRIM46, TRMT9B, TTC39A, TTLL7, TUBB3, USP20, VGF, VWA5B2, WIPI1, WSB2, ZMAT3
Column: EMS211310-supplement-Table_S1.xlsx-C1-Pulmonary_NE_precursor

Genes (227): A4GALT, ADA, ADAM28, ADCY1, ADCY2, ADGRG1, AMIGO2, ANK2, ANKH, AP3B2, APLP1, ARFGEF3, ASCL1, ATP2A3, BAALC, BCL2, BEX1, BEX5, BIK, BMERB1, CA8, CACNA1A, CACNA1H, CACNA2D1, CACNB2, CADM2, CADPS, CALCA, CAMK1D, CAMK2B, CASZ1, CBFA2T3, CCDC28B, CELF3, CFAP65, CHGA, CHGB, CHN2, CHRD, CLIP3, COL22A1, CORO7, COXFA4L2, CPLX2, CRMP1, CXXC4, DACH1, DACH2, DCX, DDC, DEUP1, DLL3, DLL4, DNAJC12, DNER, DPP10, DPYSL3, DTNA, DUSP26, EFHD2, ELAPOR1, ELAVL4, ENO2, ESPL1, ESPN, FAM13C, FGF14, FLT4, FREM1, FSTL5, GABRB3, GALNT13, GCH1, GDAP1, GFRA3, GNB5, GNG4, GPM6A, GRIA2, GRIK2, GRP, HEPACAM2, HES6, HOXB5, INA, INHBB, INSM1, IZUMO4, JAKMIP2, JAM3, KCNA4, KCND3, KCNH2, KCNH3, KCNH6, KCNJ6, KCNMA1, KIF19, KIF1A, KLK11, KLK12, KRT7, KSR2, LHFPL6, LRATD1, LYPD1, LYSMD2, MAOB, MAP1B, MAP6, MAPK8IP1, MAPRE3, MARK1, MGAT4C, MMP11, MS4A8, MTMR7, NAAA, NCALD, NEBL, NEGR1, NEURL1, NKAIN2, NLRP1, NOL4, NPDC1, NPTX1, NPW, NR0B2, NRSN1, NRXN1, NXPH4, OPTN, OTULINL, PCDH9, PCSK2, PDGFD, PDZRN3, PGAM2, PHGR1, PKD2L1, PKIB, PLPPR2, PNPLA7, PPP1R1A, PROX1, PRUNE2, PSD, PTPRN2, QPCT, RAB3B, RALYL, RAPGEF4, RASA4B, RASD1, REEP2, RET, RETREG1, RGS11, RGS17, RGS4, RGS7, RHBDL1, RIC3, RIMKLA, RIMS2, RINL, ROBO1, RPRM, RUNX1T1, SAXO5, SCAMP5, SCG2, SCG3, SCG5, SCGN, SCN3A, SCNN1A, SEZ6L2, SIX1, SLC16A11, SLC18A1, SLC1A5, SLC35D3, SLC36A4, SLCO3A1, SLITRK6, SMIM22, SMIM32, SMOC2, SMPD3, SNAP25, SNCA, SPHKAP, SRGAP1, SRRM4, SST, ST18, STMN3, STX1A, SYBU, SYP, SYT1, SYT11, SYT13, SYT4, SYT5, TACC2, TAGLN3, TCEAL2, TCEAL7, TCERG1L, TENT5A, TIMP1, TMEM176A, TMEM176B, TMEM178A, TMEM184A, TMEM51, TMOD2, TOX3, TPBG, TRIM46, TRMT9B, TTC39A, TUBB3, VWA5B2
Column: EMS211310-supplement-Table_S1.xlsx-C1-Pulmonary_neuroendocrine

Genes (726): A1BG, A2M, AACS, ABCA3, ABCB10, ABHD15, ABHD17B, ABHD17C, ABO, ACP5, ACSL4, ADAD2, ADAM28, ADGRG1, ADIPOR2, ADM2, AEBP1, AEN, AGAP5, AGFG2, AJM1, AK4, ALDH1A3, ANG, ANGPT2, ANKRD35, ANKRD9, ANO1, ANPEP, ANXA1, APOBEC3C, AQP5, AREG, AREL1, ARHGAP27, ARHGDIB, ARHGEF11, ARHGEF3, ARHGEF35, ARHGEF37, ARHGEF38, ARID5A, ARRDC4, ARSJ, ASB13, ASS1, ATG2A, ATL1, ATL3, ATP12A, ATP2A3, ATP6V1E2, AVPI1, AZGP1, B3GNT3, B3GNT5, BACC1, BAIAP3, BAK1, BARX2, BBS5, BCAR3, BCDIN3D, BCL2, BCL3, BEND7, BHLHE40, BICDL2, BIK, BLM, BMAL1, BOK, BORCS6, BPGM, BTBD6, C10orf143, C14orf93, C17orf58, C19orf73, C1orf115, C2CD4D, C8orf58, C9orf152, CA8, CAB39L, CALCRL, CALML5, CAPN10, CAPS, CARD6, CASP4, CASZ1, CATSPERG, CAVIN1, CAVIN3, CBFB, CBLC, CBR3, CBS, CBX4, CCDC146, CCDC160, CCDC163, CCL20, CCL28, CCNO, CCSAP, CCT6B, CD14, CD3E, CD40, CD82, CD83, CDC42BPG, CDC42EP2, CDCP1, CDKN1A, CDR2, CEACAM6, CEP120, CFAP96, CFB, CFD, CFH, CHAF1B, CHFR, CHRM1, CHRM3, CHRNA7, CHST9, CIMAP1B, CIMAP1C, CITED4, CLCF1, CLDN10, CLDN8, CLDND2, CLGN, CLMN, CLPB, CLYBL, CNFN, CNGA1, CNNM4, CNTN4, COBL, COG8, COL28A1, COL6A2, COMTD1, CP, CPEB2, CRACR2A, CRIM1, CRLF3, CRPPA, CRYAB, CRYBB2, CRYM, CSK, CSTA, CX3CL1, CXCL1, CXCL2, CXCL3, CXCL6, CXCL8, CYB5R2, CYP2F1, CYP4V2, CYP4X1, CYTH3, DAGLB, DCUN1D1, DEAF1, DEFB1, DENND1A, DENND5A, DEPTOR, DGKA, DGKH, DHRS12, DHRS4L2, DNAJC28, DOCK9, DSC2, DST, DTX2, DTX4, DUSP4, EDEM1, EFHD1, EHF, EIF4EBP3, ELAPOR1, ELMO1, EMB, EML5, ENDOG, ENTPD2, EPHX4, EPS8L1, ERAP2, ESYT2, ETV4, EVA1C, EXTL3, EYA2, EZH1, F3, F8A1, FABP7, FAM229A, FAM3D, FAN1, FAT2, FBLN2, FBXL8, FBXO27, FBXO32, FBXO6, FCGBP, FCMR, FGD5, FGFRL1, FGGY, FHL2, FKBP11, FMO5, FMOD, FNDC10, FOLH1, FOSL1, FOXC1, FOXO1, FOXQ1, FOXRED2, FRAT2, FRMD4A, FRMD6, FRZB, FUT2, FXYD5, FYCO1, GABBR1, GABRP, GAL3ST4, GALNT12, GALNT6, GATM, GBA1, GBP1, GCLM, GDPD5, GFM1, GGT6, GHDC, GHR, GK, GK5, GLIPR2, GLIS3, GLYATL2, GMPR, GNA15, GNE, GNG7, GPR137B, GPR173, GRAMD2B, GRHL1, GRTP1, GSTA1, GXYLT2, H2AC15, HAPLN3, HARBI1, HEY1, HEY2, HHAT, HIVEP3, HLA-B, HS3ST1, HSD17B2, HSD3B7, HSH2D, HTRA1, IFI16, IFNAR2, IGFBP3, IGFBP4, IKBKE, IL17RC, INHBA, INHBB, INSR, IQCE, IQCH, IQGAP2, IQSEC2, ISG20, ISL1, ITGB4, ITGB8, ITPKC, ITPR2, ITPRIPL1, JDP2, KANK4, KAT2B, KAZALD1, KCNK6, KCNMA1, KCNN4, KCTD14, KHDRBS3, KIAA1671, KIF13B, KIF16B, KLF11, KLF9, KLK10, KLK11, KRT14, KRT15, KRT23, KRT4, KRT6B, KRT7, KRT86, LARS2, LCN2, LENG9, LGALS9, LGR4, LHFPL2, LMBRD2, LNX1, LPAR6, LPCAT2, LPGAT1, LRATD1, LRIG1, LRRC1, LRRC26, LSP1, LTC4S, LTF, LURAP1L, LYN, LYPD3, LZTS3, MAFB, MANSC1, MAP1B, MARCHF2, MARCHF3, MCC, MEIS1, MESP1, METRN, MFSD6, MFSD6L, MGAT2, MGP, MIA, MICALL1, MICALL2, MIF4GD, MKRN2OS, MLPH, MLYCD, MMAA, MMP7, MOB3C, MR1, MRAS, MT1E, MT3, MUC16, MUC20, MUC5B, MYC, MYO15B, MYO18A, N4BP3, NACAD, NALCN, NBL1, NBPF3, NCALD, NCK2, NEBL, NECTIN1, NEIL1, NEURL3, NEURL4, NFATC1, NIPAL1, NIPAL2, NMNAT3, NMRK1, NOL3, NOXO1, NPB, NPDC1, NPEPL1, NPHP3, NPIPB11, NPM2, NPNT, NQO1, NR4A2, NRBP2, NSMF, NTN1, NTRK2, NUMBL, NUPR1, OAF, OGFRL1, OPLAH, OPTN, ORAI1, PACS1, PADI2, PALLD, PALMD, PAX1, PAX9, PCDHB16, PCSK6, PDE12, PDE4B, PDF, PDK3, PDLIM2, PDZK1IP1, PER2, PEX11G, PF4V1, PFKP, PGCKA1, PHF7, PHF8, PHLDA1, PHLDA2, PHLDB3, PIK3IP1, PIM2, PINK1, PIP, PITPNA, PITPNC1, PITPNM3, PITX1, PKP1, PKP2, PLA2G6, PLA2R1, PLAAT3, PLAAT4, PLLP, PLPP2, PLPPR2, PMEPA1, PNPLA7, PODXL, POLR2J3, POU2F3, PPFIA3, PPFIBP2, PPM1H, PPP1R1B, PPP1R3F, PPT2, PRAP1, PRKAR2B, PRKCH, PROM1, PROSER2, PRR15, PRR4, PRSS21, PSME4, PTGER4, PTH2R, PTPN18, PTPN23, PTPRE, PTRH1, PXDC1, PYGL, RAB27B, RAB3D, RAPGEF5, RASAL1, RASSF5, RASSF6, RBM14, RBM27, RBP7, RCAN1, RDH10, RDH13, REEP2, RENBP, REPS2, RETREG1, RETSAT, RGCC, RGS10, RHBDL1, RHOV, RIC3, RILPL2, RIN2, RINL, RIPOR2, RNF144B, RNF150, RNF152, RNF227, RORA, RPS6KA4, RRAGD, RRAS, RRP36, RTN2, RTN4IP1, RTTN, RUNX1, RUNX3, S100A2, S100B, SACK1A, SACK1E, SACK1H, SAMHD1, SAYSD1, SBNO2, SCGB1A1, SCGB3A1, SEC24A, SECTM1, SELENOM, SELENOV, SERTAD4, SEZ6L2, SFN, SFRP1, SGPP2, SH2D3A, SH3BP4, SH3BP5, SH3PXD2B, SH3RF1, SHC2, SHLD2, SIX1, SIX2, SLC15A2, SLC1A5, SLC22A23, SLC25A10, SLC25A21, SLC25A27, SLC25A42, SLC25A43, SLC2A9, SLC30A4, SLC33A1, SLC35A3, SLC35D4, SLC35F6, SLC37A1, SLC39A8, SLC43A2, SLC43A3, SLC44A4, SLC45A4, SLC49A3, SLC4A11, SLC4A3, SLC5A1, SLC5A8, SLC66A2, SLC66A3, SLC9A1, SLC9A6, SLC9D1, SLCO1A2, SLCO3A1, SLCO4C1, SLIT3, SLITRK6, SLPI, SMIM22, SMIM31, SMPDL3A, SNAPC4, SNX19, SOCS6, SOSTDC1, SOX10, SOX21, SOX8, SPATA13, SPDEF, SPHK1, SPIRE2, SPSB2, SQOR, SRF, SRGAP1, ST3GAL1, ST3GAL4, ST6GALNAC1, STARD5, STEAP1, STEAP2, STK10, STPG1, STXBP5, SULF2, SULT1A3, SULT2B1, SUSD6, SYBU, SYCE1L, SYT7, SYTL3, SZT2, TACC2, TAP2, TAPBPL, TCEA3, TCN1, TENT5A, TENT5B, TEX261, TF, TFAP2A, TFAP2C, TGFA, TGM2, TGM5, THBS3, THSD4, TIGD2, TIMP1, TIRAP, TM4SF1, TMC5, TMCO4, TMEM131L, TMEM139, TMEM238, TMEM40, TMEM63A, TMEM71, TMT1A, TNFAIP2, TNFAIP8, TNFRSF14, TNFSF10, TNFSF12, TNFSF13, TNFSF13B, TOX3, TPBG, TRAK1, TRIM17, TRIM29, TRIM47, TRPS1, TSHZ2, TSLP, TSPAN1, TSPAN5, TSPAN8, TTC9, TTYH1, TUBB6, TYMP, UACA, UBXN8, UNC5CL, USP43, UTP20, VCAN, VEGFB, VEGFC, VSIR, VTCN1, WFDC1, WFIKKN1, WHRN, WIPI1, WNK2, WNT5B, ZBTB7C, ZBTB8A, ZC3H3, ZDHHC2, ZFPM1, ZG16B, ZHX3, ZNF12, ZNF182, ZNF212, ZNF217, ZNF296, ZNF30, ZNF319, ZNF385C, ZNF449, ZNF513, ZNF524, ZNF554, ZNF598, ZNF70, ZNF701, ZNF750, ZNF774, ZSWIM8
Column: EMS211310-supplement-Table_S1.xlsx-C1-SMG

Genes (374): ABCA13, ABCG1, ABTB2, ACP5, ACTA2, ACTG2, ACVR1B, ADAMTS18, ADAMTS2, ADCK1, ADM, AEBP1, AK4, ANGPT2, ANO1, APOD, ARSJ, BACC1, BCL2, BCL2A1, BDH1, BHLHE40, BIRC3, BOC, C1QTNF1, C6orf141, CA12, CAVIN1, CCDC122, CCDC146, CCDC28B, CCDC3, CCDC74A, CCL2, CCL20, CD200, CD40, CD70, CD82, CDKAL1, CDKN1A, CEP55, CFH, CFLAR, CHST15, CHST9, CIMAP1B, CLDN1, CLDN10, CNFN, COL14A1, COL16A1, COL1A2, COL22A1, COL4A1, COL5A1, COL7A1, COL9A1, CPXM1, CRYBG1, CSPG4, CSTA, CX3CL1, CXCL1, CXCL2, CXCL3, CXCR4, CYP4X1, CYTH1, DAPL1, DCLK1, DDIAS, DDX60, DGKA, DKK3, DLK1, DLK2, DLL3, DMRTA2, DSCC1, DST, DUSP5, EDAR, EFHD1, EGR3, EHF, ELAPOR1, EMP3, EOGT, ETV4, EVA1C, EYA2, FABP7, FAM216A, FAS, FBLN2, FBXO32, FBXO6, FERMT1, FEZ1, FGF3, FGFR1, FHL2, FMNL3, FNBP1, FOXC1, FRMD4A, FRZB, FST, FXYD5, FZD7, GABRG3, GABRP, GAS6, GCLC, GFRA1, GINS3, GLCE, GNG12, GNG2, GPM6B, GPX2, GXYLT2, GYPC, HEY1, HLA-B, HLA-DPB1, HPDL, HPRT1, HS3ST1, HSPA4L, HTRA1, IFI16, IFIH1, IFITM1, IGFBP3, IGFBP4, IL17RD, IL27RA, IL32, IQCJ-SCHIP1, ISL1, ISLR, ITGA9, ITGB4, ITGB6, ITM2A, ITPR2, KCNAB3, KCNMB4, KCNN4, KIAA0825, KIAA1549L, KITLG, KLF2, KLHL13, KLK10, KNL1, KREMEN2, KRT14, KRT15, KRT23, KRT5, LAMA1, LAMA4, LAMP5, LAYN, LEF1, LGALS1, LGALS9, LGR6, LHFPL2, LHFPL6, LPAR6, LPGAT1, LPL, LRP4, LSAMP, LSP1, LTB, LUZP1, LY75, MAMDC2, MAP1B, MAP2, MARCHF3, MARK1, MARVELD1, MCAM, MCC, MCUB, MEIS1, MFAP4, MGP, MIA, MMP16, MOXD1, MPPED2, MT1E, MTBP, MX1, MYB, MYC, NAAA, NAP1L5, NBL1, NCALD, NDE1, NEDD4, NEFH, NEIL3, NFATC1, NFE2L3, NGFR, NID1, NLRP1, NPB, NPDC1, NPL, NPPC, NRP2, NRTN, NTN1, NTRK2, NTRK3, NUDT11, NUPR1, OCA2, OPTN, OSR1, PADI2, PAK3, PALLD, PAPSS2, PAQR4, PAX9, PDE4B, PDZRN3, PFKP, PGAP1, PHLDA1, PHLDA3, PITX1, PKP1, PLAT, PLAU, PLPP2, PLXDC2, PMAIP1, PMP22, PPP1R14A, PPP1R18, PRKAR2B, PRLR, PRNP, PROM1, PSTPIP2, PTGER4, PTK2B, PTPRE, PTX3, QPCT, RAB30, RAC2, RAPGEF5, RARB, RASIP1, RASSF6, RBL1, RCBTB2, REEP2, RELL1, RELL2, RFLNA, RFLNB, RGS10, RIC3, RND1, ROBO1, ROBO2, ROPN1, S100A2, S100B, SAA1, SCARB1, SCD, SELENOM, SEMA6A, SEMA6D, SEPTIN4, SERPINE2, SERTAD4, SEZ6L2, SFN, SFRP1, SGK1, SH3BP1, SH3BP5, SHISA2, SIRPA, SIX1, SLC16A1, SLC1A1, SLC35F3, SLC6A8, SLCO3A1, SLFN12, SLIT3, SMOC2, SNAI2, SNCA, SOSTDC1, SOX10, SOX15, SPARCL1, SPEG, SPHK1, SPRY4, SRGAP3, SSPN, ST3GAL4, ST6GALNAC2, STK38L, STMN3, STOM, STOX1, STRA6, STXBP6, SULF1, SYNPO2, TCEAL2, TFAP2A, TFAP2C, TGFA, THY1, TIAM1, TICAM1, TM4SF1, TMEM158, TMEM200A, TNFAIP2, TNFAIP3, TNFAIP8, TNFRSF14, TNFRSF4, TNFSF10, TNS4, TP63, TPM2, TRAF3, TRIM14, TRIM29, TRNP1, TRPV4, TSHZ2, TSLP, TSPAN2, TTC39C, TUBB6, TYMP, TYW2, UACA, UBAC1, UBD, USP31, VCAM1, VCAN, VSIR, VWA2, WNT10A, WNT10B, ZHX2, ZNF490, ZNF565
Column: EMS211310-supplement-Table_S1.xlsx-C1-SMG_basal

Genes (253): A2ML1, ABCG1, ABLIM3, ABO, ACHE, ADGRF1, ALDH1A3, ALS2CL, AMN, ANKRD13A, ANXA1, APOBEC3A, APOBEC3B, APOBEC3C, APOD, ARAP2, ARHGAP27, ARRDC4, ASS1, ATG9B, B3GALT4, B3GNT3, B3GNT8, BARX2, BATF, BICDL2, BMAL2, BNIPL, C15orf62, C6orf132, CAB39L, CALML3, CAMK2N1, CAPNS2, CCDC69, CD68, CDC42EP5, CDKN1A, CDKN2B, CEACAM6, CERS3, CIMAP1B, CLDN1, CNGA1, COMTD1, COXFA4L3, CPPED1, CRYAB, CRYBG2, CST6, CSTA, CTSV, CYSRT1, DAPP1, DDB2, DEFB1, DENND2C, DHX58, DOCK8, DUOX1, DUSP5, ECM1, EHD3, EHF, EMP1, EPHX3, EPS8L1, EVA1C, F3, FAM25A, FAM3D, FBXO32, FDXR, FNBP1, FOSL2, FRMD6, FUT3, FUT6, GAN, GBP2, GBP3, GCNT3, GDPD3, GGT6, GNA15, GNG12, GNG4, GPR160, GPR87, GRAMD1C, GRAMD2B, GRHL1, H2BC5, H4C14, H4C8, HECA, HMOX1, HPGD, HSPB8, IER5, IFI16, IFI27, IFI6, IL10RB, IL1RN, IL34, IL36RN, IQANK1, IRAG2, IRF5, ISG15, ITGB8, IVL, KLC3, KRT13, KRT15, KRT16, KRT23, KRT4, KRT7, KRT78, KRT80, LCN2, LGALS9, LNX1, LRATD1, LYPD2, LYPD3, LYST, MAB21L4, MAL, MEIS1, MGLL, MOSPD1, MPZL3, MT1E, MUC15, MUC20, MUC21, MUC4, MX1, MYZAP, NABP1, NCCRP1, NEBL, NECTIN4, NMRK1, NR1D1, NRG4, OAS1, OAS2, OPTN, OSBPL3, PADI1, PAX9, PHLDA1, PHLDA2, PHLDA3, PIK3IP1, PITX1, PKP1, PLAAT4, PLAC8, PLB1, PLD1, PLEKHF1, PLEKHG6, PRDM1, PRMT2IP, PRRG4, PRSS27, PSCA, PTK6, PYGL, RAB27B, RARB, RDH13, RECQL5, RHCG, RHOV, RNASEL, RND3, RNF223, RNF39, RRAGD, RUNX2, S100A4, S100A9, S100P, SACK1A, SAMD9, SAMHD1, SCEL, SCNN1A, SDCBP2, SERPINB2, SERPINB5, SERPINB7, SFN, SKAP2, SLC15A2, SLC45A4, SLPI, SMIM22, SMIM5, SMPDL3A, SNX8, SP6, SPINK5, SPNS2, SPRR2A, SPRR3, SRD5A3, SRGAP1, SRPX2, ST6GALNAC1, SYTL2, TCP11L2, TGFA, TICAM1, TINCR, TM4SF1, TMEM117, TMEM127, TMEM184A, TMEM40, TMPRSS11B, TMPRSS11E, TMPRSS4, TNFRSF14, TNFSF10, TP53INP2, TPCN1, TRIM16, TRIM29, TSPAN1, TTC9, TUFT1, TYMP, UACA, UPK1B, USP6NL, VGLL1, VLDLR, VSIR, ZFYVE1, ZNF185, ZNF524, ZNF554, ZNF57, ZNF750, ZNFX1, ZSWIM4
Column: EMS211310-supplement-Table_S1.xlsx-C1-Squamous

Genes (15): ADAMDEC1, APOC1, APOE, CASK, CETP, ENPP2, HBA1, MMP9, NR1H3, PLA2G2D, PLA2G7, PTGDS, RARRES2, TIMD4, UBD
Column: EMS211310-supplement-Table_S1.xlsx-C2-APOE_MΦ1

Genes (471): A1BG, ABCC3, ABCC5, ABCG1, ABITRAM, ACADS, ACBD5, ACOT13, ACOT2, ACOX1, ACP2, ACP5, ACVRL1, ADAM9, ADCK2, ADORA3, AGAP3, ALKBH4, AMDHD2, ANKH, ANKRD9, ANPEP, AP1AR, AP5B1, AP5S1, APOC1, APOE, APOL1, APOL6, APPL2, ARHGAP10, ARHGAP21, ATP13A2, B3GALT4, BACE2, BAP1, BCAM, BCAP29, BCAR3, BCL2L1, BKGD, BOLA3, BRD1, BRF2, BSCL2, C11orf96, C11orf98, C1orf122, C1orf54, C2, C6orf120, CADM1, CALU, CARM1, CASP10, CBFB, CCDC106, CCDC117, CCND1, CCZ1B, CD151, CD209, CD276, CD38, CD40, CD58, CD59, CD5L, CD72, CD82, CD9, CDCP1, CDK18, CEACAM21, CENATAC, CENPB, CEP41, CERS4, CETP, CHCHD6, CHST10, CLIC2, CMKLR1, CMPK2, COPRS, COPS8, COXFA4L3, CPNE2, CREB3, CREB3L2, CTSF, CUEDC1, CUL9, CXCL12, CXCL3, CYP27A1, CYSTM1, DAPK1, DARS2, DCHS1, DDX60L, DENND11, DENND2D, DENND4C, DERL1, DEXI, DHODH, DHRS7B, DHX35, DHX58, DNAJC30, DNASE1L1, DNASE2, DNMT3A, DPH6, DPY19L3, DST, DTX3L, DUS4L, DYSF, EBI3, EDC3, EEF2KMT, EEIG2, EEPD1, EIF2AK2, ELL2, EMP1, ENPP2, EPAS1, EPB41L2, EPHX1, EPSTI1, ERRFI1, ETV5, EXT2, FABP3, FAM114A1, FAM120B, FAM20C, FAM78A, FARP1, FBP1, FBXW2, FCGBP, FCGR3A, FCGR3B, FECH, FERRY3, FEZ1, FLVCR2, FMNL2, FNDC3B, FPR3, FXYD6, GAL3ST4, GALK2, GALM, GAS2L1, GAS2L3, GBA1, GBP1, GBP2, GCN1, GFER, GFM2, GFRA2, GIMAP6, GNA12, GPHRA, GPNMB, GPR137B, GPX3, GRAMD4, GRK3, GSAP, H4C16, HAGHL, HECTD3, HERC5, HIF1AN, HIVEP3, HK3, HLA-F, HMGXB3, HPSE, HS1BP3, HSD17B14, HSD3B7, HYAL2, ICMT, ID1, IER3IP1, IFI27, IFI44, IFI44L, IFI6, IFIH1, IFIT1, IFIT2, IFIT3, IFT74, IGF2R, IGSF21, IKBKE, IL10, IL18, IL4I1, INF2, INTS5, IQSEC2, ITGA9, ITSN1, JKAMP, KCMF1, KCNJ5, KCNMA1, KCTD7, KIAA1217, KIFC3, KLHDC8B, LACC1, LDAH, LGALS3BP, LHFPL2, LMNA, LONP1, LPCAT3, LRRC28, LRRK1, LXN, LYSET, LZTFL1, LZTR1, MAGEH1, MAIP1, MCM4, ME1, MED31, MERTK, METTL13, MFAP1, MFHAS1, MFSD12, MGLL, MITF, MLLT1, MMD, MMP19, MORN2, MRPL1, MSR1, MSTO1, MTNAP1, MX1, MYO1E, MYO7A, MYO9A, NAB2, NAGLU, NCEH1, NDST2, NECTIN2, NFAM1, NFE2L3, NIBAN2, NMRK1, NOL9, NPDC1, NR1H3, NRP2, NTMT1, NUAK1, NUPR1, OAS2, OAS3, OGFOD2, OPTN, OTOA, PALLD, PANK3, PAPSS1, PAPSS2, PARP12, PATL2, PCBD2, PCK2, PCYT2, PDE6G, PDGFC, PDHX, PDLIM7, PDZD11, PFKP, PGM2L1, PGM3, PGPEP1, PHACTR2, PHYH, PICK1, PIP5K1C, PLA2G15, PLA2G7, PLBD2, PLD1, PLEC, PLEKHM2, PLOD3, PLVAP, PLXNA1, PNPO, POLR3A, PPARG, PPFIBP2, PPIC, PPME1, PRADC1, PRXL2A, PWP2, PYROXD1, RAB35, RAB3GAP2, RAB42, RAB7B, RALGDS, RARRES1, RASGRP3, RCAN1, RCL1, RHOBTB1, RIDA, RIGI, RMDN3, RMND5B, RNF14, RNF217, RNF26, RNLS, RPP25, RRAGD, S1PR1, SACS, SAMD9L, SASH1, SCD, SCN1B, SDC2, SDC3, SDSL, SELENBP1, SENP5, SERINC2, SERPING1, SETBP1, SGPL1, SGSH, SGTB, SH3PXD2A, SH3YL1, SIGLEC1, SIGLEC11, SIGLEC7, SIGLEC9, SIKE1, SIL1, SLC11A2, SLC1A3, SLC26A11, SLC29A3, SLC35A2, SLC35A4, SLC35F6, SLC36A1, SLC37A2, SLC38A6, SLC38A7, SLC39A11, SLC44A2, SLC46A1, SLC48A1, SLC61A1, SLC67A1, SLC7A8, SLFN5, SMPD1, SMPDL3A, SMUG1, SMYD3, SNTB2, SNX24, SOCS6, SPECC1L, SPIC, SPP1, SPRING1, SQOR, SREBF1, STARD8, STK11IP, STOM, SUCNR1, SULT1A2, SULT1A4, TANC2, TCEAL3, TCN2, TCTN1, TDP2, TECPR2, TFPT, TGFBRAP1, TGM2, TIMD4, TMEM138, TMEM140, TMEM176A, TMEM176B, TMEM203, TMEM220, TMEM37, TMEM9, TMEM94, TMIGD3, TNFRSF21, TNFSF12, TNS1, TNS3, TOR1B, TOR4A, TP53I3, TPCN2, TPD52, TREM2, TRIM14, TRIM47, TRMT61B, TSC1, TSPAN15, TTC27, TTC38, TTLL4, TWF1, UACA, UBA5, UBASH3B, UCKL1, UPP1, USP40, VAMP5, VAT1, VCAM1, VEGFB, VMO1, VPS37C, VPS54, WDR55, WDR81, XAF1, ZBTB24, ZER1, ZFYVE21, ZMAT5, ZNF134, ZNF26, ZNF260, ZNF480, ZNF585A, ZNF654, ZNF669, ZNF76, ZXDC
Column: EMS211310-supplement-Table_S1.xlsx-C2-APOE_MΦ2

Genes (109): ADAM19, ADAM8, ADGRG3, AKAP12, ALS2, ANKRD28, APOBEC3A, ATP10D, ATP2A3, BCL9L, C16orf54, CA8, CCHCR1, CCNA1, CCR3, CD244, CD69, CD9, CLC, CPA3, CR1, CSF1, CSF2RB, CXCR1, EIF2AK3, EIF4E3, ELL2, ELP1, ENTPD7, EPC2, ETS1, FAM117A, FGFR1, FRY, GATA1, GATA2, GCSAML, HCAR3, HDC, HELB, HK3, HPGD, HS6ST1, HYPK, IFITM1, IKZF2, IL32, IL33R, IL4, IL5RA, ITGA2B, JAZF1, KIF13A, KIF21B, KLF5, LAT, LAX1, LFNG, LIMK2, MCTP2, MMP25, MS4A3, MXD3, MYB, NLRC3, NMT2, NOTCH1, OLIG1, ORMDL3, OXER1, PABIR3, PADI4, PBXIP1, PDE3B, PHLDA2, PIGA, PIM1, PKP2, PRSS57, RAB27A, RAB37, RAB3D, RAB44, RCAN3, REXO5, RFLNB, RGL4, RHEX, S100P, SERPINB2, SH3BP5L, SLC18A2, SLC45A3, SPMIP5, SPTBN1, STAP1, TEC, TESPA1, TEX30, TMEM154, TNIK, TOP1MT, TRAF3IP2, TTC39B, TTN, VSTM1, WIPI1, ZNF429, ZNF683
Column: EMS211310-supplement-Table_S1.xlsx-C2-Basophil

Paper: PMC7618435 (part 4 of 11)
